Paper: PMC10318280
Gene lists read by software from the paper's tables and supplementary files (Rummagene). Names were converted to human gene symbols, whatever the organism studied; row order is not kept.

Column: JCTH-11-787.pdf-1-Mouse
Genes (6): CD163, CD80, CD86, GAPDH, MRC1, NR4A2
